Gene lists read by software from the paper's tables and supplementary files (Rummagene). Names were converted to human gene symbols, whatever the organism studied; row order is not kept.

Genes (1538): AAAS, AAMP, AARS1, AASDHPPT, ABCA2, ABCA3, ABCB9, ABCD3, ABCF2, ABCF2-H2BK1, ACLY, ACP1, ACSL3, ACTB, ACTG1, ACTN4, ACTR1A, ACTR2, ADAMTS1, ADAR, ADISSP, ADK, ADNP, ADSL, ADSS2, AFDN, AGGF1, AGO2, AGRN, AHCY, AHSA1, AIMP1, AK2, AKAP17A, AKR1B1, AKR7A2, AKT1, AKT3, ALCAM, ALDH18A1, ALDH2, ALDOA, ALKBH2, ALKBH5, ALYREF, AMBRA1, AMD1, AMFR, AMMECR1, AMOT, ANAPC13, ANAPC7, ANKFY1, ANKRA2, ANKRD40, ANKZF1, ANP32A, ANP32B, ANP32E, ANXA5, AP1M1, AP2A2, AP2M1, AP3D1, APEH, APLP2, APMAP, APP, ARAF, ARCN1, ARF1, ARGLU1, ARHGAP11B, ARHGAP33, ARHGAP4, ARHGDIA, ARIH1, ARIH2, ARL6IP1, ARL6IP4, ARNT, ARPC2, ARPC3, ARRB2, ASB8, ASF1A, ASNSD1, ASXL1, ATF3, ATF4, ATIC, ATMIN, ATP1A1, ATP5F1A, ATP5F1B, ATP5F1C, ATP5MC2, ATP5MC3, ATP5ME, ATP5MG, ATP5PB, ATP5PD, ATP5PO, ATP6V0C, ATP6V0E1, ATP6V1E1, ATP6V1F, ATXN7L3B, AUP1, AVL9, AZIN1, B3GALT6, B4GALT3, B4GAT1, BACC1, BAP1, BAZ1B, BAZ2A, BCAS2, BCKDK, BCL2L1, BCL2L13, BCL7A, BCS1L, BDH2, BEX3, BHLHE40, BLOC1S4, BLTP2, BMI1, BNIP3L, BPGM, BRD2, BRD3, BRD9, BSG, BTF3, BTF3L4, BTN2A2, BYSL, BZW1, C11orf58, C12orf57, C14orf93, C18orf21, C1QBP, C5orf24, C6orf89, C8orf33, CABIN1, CAD, CALM2, CALM3, CALR, CAMK1, CAMK2D, CAMK2N1, CAMLG, CAND1, CANX, CAP1, CAPN2, CAPNS1, CAPZA1, CARS1, CBX1, CBY1, CCAR1, CCDC117, CCDC12, CCDC14, CCNG1, CCNI, CCNT2, CCT2, CCT3, CCT4, CCT5, CCT6A, CCT7, CD164, CD46, CD81, CD99, CD99L2, CDC23, CDC25A, CDC37, CDC42, CDC42EP1, CDC42EP4, CDC42SE1, CDC5L, CDCA5, CDCA7, CDK1, CDK13, CDK5, CDK5RAP1, CDK5RAP3, CDPF1, CDS2, CDV3, CDX2, CEBPZ, CENPB, CENPF, CENPV, CEP43, CERK, CERS2, CFAP20, CFL1, CHAF1A, CHCHD3, CHERP, CHKA, CHML, CHMP5, CHN1, CHP1, CHTF8, CHURC1, CHURC1-FNTB, CIAO1, CIAPIN1, CIRBP, CITED2, CKAP2, CKAP2L, CKAP4, CKB, CLASP1, CLIC1, CLNS1A, CLPTM1L, CLSTN1, CLTC, CMTM4, CMTM6, CMTR1, CNBP, CNIH4, CNN3, CNNM3, CNNM4, CNOT1, CNOT11, CNOT2, CNOT3, COASY, COG2, COG8, COLGALT1, COMMD3, COMMD3-BMI1, COMMD6, COPA, COPS3, COPS5, COPZ1, COQ4, CORO7, CORO7-PAM16, COX14, COX15, COX6B1, COX6C, COX7A2, COX7C, CPD, CPSF7, CPT2, CRABP2, CREBZF, CRK, CRKL, CRTC2, CSDE1, CSK, CSNK1A1, CSNK1D, CSNK1E, CST3, CSTB, CTBP1, CTDSP2, CTNNA1, CTNNAL1, CTPS1, CTTN, CUL1, CUL4B, CUTC, CWC15, CYB5R3, CYBA, CYC1, CYFIP1, CYFIP2, CYP51A1, DAXX, DAZAP1, DAZAP2, DCAF8, DCP1A, DCTD, DCTN1, DCTN2, DCTPP1, DCXR, DDB1, DDIT4, DDOST, DDX1, DDX11, DDX17, DDX19A, DDX21, DDX23, DDX24, DDX39B, DDX41, DDX46, DDX5, DDX50, DEGS1, DEK, DENND6A, DEPDC1, DERPC, DGKZ, DHCR24, DHCR7, DHFR, DHX15, DHX30, DHX40, DIAPH1, DICER1, DIPK1B, DKC1, DLD, DMWD, DNAAF5, DNAJA3, DNAJB1, DNAJC1, DNAJC10, DNAJC5, DNAJC7, DNASE2, DNMT1, DOCK7, DPF2, DPH3, DPY19L4, DR1, DSG2, DSP, DSTN, DYNC1H1, DYNC2H1, DYNLT1, E2F4, EBP, ECE1, ECH1, ECHS1, ECI2, ECPAS, EED, EEF1A1, EEF1G, EEF2, EEIG2, EFTUD2, EI24, EIF1, EIF2S2, EIF3A, EIF3B, EIF3D, EIF3E, EIF3G, EIF3H, EIF3L, EIF4A1, EIF4A2, EIF4B, EIF4EBP1, EIF4EBP2, EIF4G1, EIF4G2, EIF4H, EIF5A, ELOVL5, ELP2, EMC9, ENAH, ENO1, ENO2, ENTR1, ENTREP3, EOLA1, EPB41, EPN1, EPRS1, ERCC2, ERMP1, ESRP2, ESYT1, EXD2, EXO1, EXOC6, EXOSC6, FAHD2A, FAM120A, FAM162A, FAM168A, FAM169A, FAM171A1, FAM216A, FAM89A, FANCG, FAR1, FARSA, FASN, FAU, FBF1, FBL, FBXL14, FBXL19, FBXO22, FBXO28, FDPS, FEM1A, FEM1B, FEN1, FGD1, FHL1, FIGNL1, FJX1, FKBP10, FKBP1A, FKBP4, FKBP9, FLNA, FLOT2, FLYWCH1, FOXC1, FOXK1, FOXM1, FTH1, FTL, FUS, FXN, G3BP2, GABARAP, GABPA, GANAB, GAPDH, GART, GATAD1, GBA2, GDE1, GEMIN4, GEMIN6, GGA1, GGA2, GGA3, GGPS1, GHITM, GJA1, GLA, GLCCI1, GLG1, GLMP, GLRX5, GLUL, GMNN, GNAI3, GNAS, GNB2, GOLGA8A, GOPC, GORASP2, GOT1, GOT2, GPATCH2, GPATCH3, GPI, GPR161, GPX1, GRN, GRPEL1, GSK3A, GSPT1, GSTM3, GSTP1, GTF2F1, GTF3C2, GTPBP1, GTPBP6, GUSB, GYS1, H1-0, H1-10, H2AX, H2AZ1, H3-3B, HACD3, HADH, HAUS5, HBS1L, HCFC1R1, HDAC1, HDAC2, HDAC6, HDAC8, HDGF, HDHD5, HDLBP, HECTD1, HEY1, HGS, HIBADH, HIBCH, HIC2, HILPDA, HINT1, HIRA, HK1, HLA-A, HLA-B, HLA-C, HLTF, HMG20B, HMGA1, HMGB2, HMGB3, HMGCL, HMGN2, HNRNPA0, HNRNPA1, HNRNPA2B1, HNRNPC, HNRNPD, HNRNPF, HNRNPK, HNRNPL, HNRNPU, HNRNPUL1, HOXA13, HOXA5, HOXB7, HOXB9, HOXD10, HOXD11, HOXD13, HP1BP3, HPRT1, HSD17B12, HSDL1, HSF2, HSP90AA1, HSP90AB1, HSP90B1, HSPA13, HSPA4, HSPA5, HSPB1, HSPD1, HSPE1, HSPE1-MOB4, HTATSF1, HYOU1, IARS1, IARS2, ICMT, ID2, ID4, IDH1, IDH3G, IFFO1, IFRD1, IFRD2, IFT172, IFT57, IGF2R, ILF2, ILF3, IMMT, IMP3, IMPDH1, IMPDH2, INSIG1, INTS7, INTS8, IP6K1, IP6K2, IPO5, IPO7, IPO8, IQGAP1, IQGAP3, IREB2, IRF2BP2, IRS4, ISOC1, IST1, ISYNA1, ITPK1, JMJD4, JPT1, JPT2, JTB, JUN, JUP, KAT8, KCTD10, KDELR1, KDELR2, KDM5C, KHNYN, KIF1C, KIF22, KIF5C, KLF10, KLHL18, KLHL22, KLHL42, KLHL8, KLHL9, KMT5A, KPNA2, KXD1, LAMTOR4, LAMTOR5, LAP3, LAPTM4A, LAPTM4B, LARP1, LARS2, LCOR, LDB1, LDHA, LDHB, LENG8, LETMD1, LGALS3BP, LIG1, LIG3, LMAN1, LOC112694756, LONP1, LRBA, LRP5, LRRC1, LRRC41, LSM10, LSM14A, LTA4H, LUC7L3, LYAR, LYN, LYSMD1, LZTFL1, MACROH2A1, MAD2L1, MAD2L1BP, MAD2L2, MAGED1, MAGED2, MAGT1, MAML1, MAN2A2, MANBAL, MANEAL, MAP2K2, MAPK1, MAPK1IP1L, MARCHF6, MARCKSL1, MASTL, MATR3, MAZ, MBTPS1, MCL1, MCM2, MCM3, MCM3AP, MCM6, MCM7, MCMBP, MCRS1, MDH1, MDH2, MED11, MED12, MED28, MED6, MED9, MESD, METTL22, METTL25B, METTL26, METTL9, MGA, MGAT2, MGAT5, MGME1, MID1, MIF, MKI67, MKRN2, MLEC, MLF1, MLLT1, MOGS, MORF4L2, MOV10, MRFAP1, MRFAP1L1, MRFAP1L2, MRI1, MRM2, MRPL10, MRPL16, MRPL17, MRPL21, MRPL3, MRPL37, MRPL44, MRPL46, MRPL47, MRPL51, MRPL54, MRPL55, MRPS12, MRPS2, MRPS24, MRPS34, MRPS9, MSH5, MSH6, MSN, MTA1, MTA2, MTDH, MTFP1, MTHFD1, MTHFD1L, MTHFD2, MTIF2, MTIF3, MTR, MTX2, MXRA7, MYBL2, MYC, MYH10, MYL6, N4BP2L2, NAA10, NACA, NADK2, NAP1L1, NASP, NAXE, NBR1, NCAPD3, NCAPG, NCAPH, NDRG1, NDUFA2, NDUFA5, NDUFA8, NDUFAF1, NDUFB10, NDUFB11, NDUFB8, NDUFC1, NDUFC2, NDUFC2-KCTD14, NDUFS6, NDUFS8, NDUFV1, NEFL, NEK9, NEMP1, NFE2L1, NGEF, NHP2, NICN1, NIF3L1, NIPAL3, NIPSNAP1, NKTR, NLRX1, NME1, NME1-NME2, NME2, NME3, NME4, NMT1, NNT, NOAZFP, NOB1, NOC3L, NOL11, NOLC1, NOM1, NONO, NOP10, NOP16, NOP56, NOTCH2, NPM1, NR1D2, NR2F6, NRARP, NRBP1, NRN1, NSD1, NSD2, NSF, NSUN5, NT5C3B, NT5DC2, NTMT1, NUCB1, NUCKS1, NUCLEOLIN, NUDCD3, NUDT21, NUF2, NUMA1, NUMBL, NUP153, NUP160, NUP205, NUP50, NXN, OAZ1, ODC1, ODF2L, OGA, OGDH, OGT, ORC3, OS9, OST4, OSTC, OTUD5, OXSR1, PA2G4, PABIR2, PABPC1, PABPC4, PABPN1, PAICS, PAK4, PANK3, PAQR4, PARP1, PARP6, PAWR, PBK, PCBP1, PCED1A, PCGF3, PCNA, PCNP, PCNX1, PCYOX1, PDAP1, PDCD2, PDCD5, PDF, PDHA1, PDIA3, PDIA4, PDIA6, PDXP, PEBP1, PEDS1-UBE2V1, PEF1, PELP1, PERP, PFKFB3, PFKL, PGBD1, PGD, PGK1, PGLS, PGM1, PGRMC1, PHB1, PHB2, PHC2, PHF20, PHF5A, PHGDH, PHKG2, PIGQ, PIGY, PIK3R2, PJA1, PKD1, PKM, PKN2, PLAT, PLEKHH3, PLEKHJ1, PLIN2, PLK4, PLOD3, PLS3, PLXNB2, PMF1, PMF1-BGLAP, PMPCA, PNISR, PNN, PNRC1, PNRC2, POC1B, POLD2, POLDIP2, POLDIP3, POLG, POLR1B, POLR2E, POLR3E, POLR3K, POMP, POP7, POU4F1, PPA1, PPIA, PPIB, PPID, PPIF, PPIL2, PPM1G, PPP1CB, PPP1CC, PPP1R42, PPP1R8, PPP1R9B, PPP2CA, PPP2R1A, PPP2R2D, PPP2R5C, PPP6R3, PPTC7, PPWD1, PRCC, PRDX1, PRDX3, PRDX5, PRDX6, PRELID1, PRELID3B, PREPL, PRKAA2, PRKAR1A, PRKAR2A, PRKCI, PRKCSH, PRKDC, PRMT1, PRMT5, PRORP, PRPF40A, PRPF6, PRPF8, PRPS2, PRPSAP1, PRPSAP2, PRR14, PRRC2A, PRRC2C, PSMB1, PSMB6, PSMC4, PSMD1, PSMD12, PSMD13, PSMD4, PSME1, PSME3, PSME3IP1, PSMG3, PTCD3, PTCH1, PTDSS1, PTGES3, PTMA, PTOV1, PTPMT1, PTPN1, PTPN11, PTPN9, PTPRF, PTTG1IP, PUM1, PUSL1, PXN, PYGL, PYURF, QARS1, QKI, QRICH1, QTRT1, QTRT2, RAB1B, RAB40C, RAB8A, RABEP1, RABGGTB, RACGAP1, RACK1, RAD18, RAD23A, RAI14, RAN, RANBP1, RAVER1, RAVER2, RBBP6, RBBP7, RBM10, RBM12, RBM14-RBM4, RBM15B, RBM22, RBM3, RBM33, RBM39, RBM4, RBM5, RBM8A, RBMX, RBMX2, RC3H2, RCC1, RCC2, RCN1, RDH10, REEP1, REPIN1, RETREG2, REXO1, RFC3, RFC4, RGP1, RGS2, RHOA, RHOB, RHOC, RIC8A, RIPK2, RMND5A, RNF122, RNF138, RNF187, RNF40, RNH1, RNPEP, RNPS1, RPA1, RPAP3, RPF1, RPL10, RPL10A, RPL11, RPL12, RPL13, RPL13A, RPL14, RPL15, RPL17, RPL17-C18orf32, RPL18, RPL19, RPL23, RPL23A, RPL24, RPL27, RPL27A, RPL28, RPL29, RPL3, RPL30, RPL31, RPL32, RPL34, RPL35, RPL35A, RPL36, RPL37, RPL37A, RPL38, RPL4, RPL41, RPL5, RPL6, RPL7, RPL7A, RPL7L1, RPL8, RPL9, RPLP0, RPLP1, RPLP2, RPN1, RPN2, RPS10, RPS10-NUDT3, RPS11, RPS12, RPS13, RPS14, RPS15, RPS15A, RPS16, RPS17, RPS18, RPS19, RPS2, RPS20, RPS21, RPS23, RPS27A, RPS29, RPS3, RPS3A, RPS4X, RPS5, RPS6, RPS7, RPS8, RPS9, RPSA, RPUSD4, RRAGA, RRP1B, RRP7A, RSL24D1, RSRC2, RTL8A, RTL8C, RTN3, RTN4, RUFY1, RUVBL1, SAE1, SAMM50, SAP130, SARAF, SARNP, SARS1, SBNO1, SC5D, SCAF8, SCAMP3, SCD, SCML1, SCO1, SCYL1, SDF4, SDHA, SDHC, SEC14L1, SEC24B, SEC61A1, SELENOK, SELENOT, SEM1, SENP6, SEPHS2, SEPTIN2, SEPTIN8, SERBP1, SERGEF, SERPINB6, SERPINF1, SESN2, SESTD1, SET, SETD2, SETD3, SETD5, SETD7, SETDB1, SETX, SF3A1, SF3B1, SF3B2, SF3B3, SF3B4, SFPQ, SHMT1, SHMT2, SHPK, SHPRH, SIK2, SIM2, SLC16A1, SLC1A5, SLC20A1, SLC22A23, SLC25A11, SLC25A3, SLC25A4, SLC25A5, SLC25A6, SLC29A1, SLC33A1, SLC35A2, SLC35A4, SLC35E2B, SLC37A3, SLC38A2, SLC3A2, SLC4A2, SLC6A15, SLC71A2, SLC75A1, SLC7A5, SLIT2, SLK, SMARCB1, SMARCC1, SMG1, SMG5, SMIM12, SMIM30, SMUG1, SND1, SNRNP200, SNRNP25, SNRNP70, SNRPA1, SNRPD1, SNRPD2, SNRPD3, SNRPE, SNRPF, SNU13, SNX12, SNX2, SNX6, SOD1, SON, SOX4, SPAG5, SPAG9, SPDL1, SPEN, SPOP, SPOUT1, SPPL2B, SPPL3, SPTAN1, SPTSSA, SQLE, SREBF1, SREBF2, SRI, SRP9, SRPK1, SRRM2, SRRT, SRSF1, SRSF11, SRSF2, SRSF3, SRSF4, SRSF5, SRSF7, SRSF9, SRXN1, SS18L2, SSR2, SSR3, SSRP1, SSU72, ST13, STARD7, STAU1, STC2, STK11, STK25, STMN1, STMP1, STN1, STRIP1, STT3A, SUB1, SUCLG1, SUGP2, SUMF2, SUMO1, SUN1, SUPT16H, SUPT5H, SUV39H2, SZRD1, TACC3, TAF10, TAF15, TAF1C, TAF1D, TAF5L, TAF7, TAGLN2, TALDO1, TARDBP, TARS1, TARS2, TATDN2, TATDN3, TBC1D10B, TBC1D14, TBC1D9B, TBCD, TBL2, TBPL1, TCEA1, TCEAL8, TCF19, TCF7L2, TCP1, TDG, TENT4A, TERF1, TEX261, TFAM, TFDP1, TFDP2, TGIF2, TGOLN2, THUMPD2, THUMPD3, TIAL1, TIMCC, TIMM50, TIMM8B, TIMMDC1, TIPRL, TJAP1, TK1, TLE4, TLK1, TLK2, TLN1, TM2D3, TM9SF1, TM9SF3, TM9SF4, TMED10, TMED2, TMED4, TMEFF1, TMEM101, TMEM129, TMEM14C, TMEM177, TMEM183A, TMEM214, TMEM219, TMEM237, TMEM33, TMEM50A, TMEM9, TMSB10, TMX4, TNFRSF10B, TNPO3, TOMM20, TOMM6, TOMM7, TONSL, TOP2A, TOR3A, TP53BP2, TPI1, TPM4, TPT1, TRA2B, TRAF4, TRAP1, TRAPPC1, TRIAP1, TRIM24, TRIM27, TRIM28, TRIP6, TRIR, TRMT10C, TRMT112, TROAP, TRPC4AP, TSC22D1, TSC22D3, TSFM, TSPYL1, TSPYL4, TTC38, TTK, TUBA1B, TUBA1C, TUBB, TUBB4B, TUBGCP2, TUFM, TUG1, TUSC3, TXN2, TXNDC12, TXNDC5, U2AF2, U2SURP, UAP1, UBA1, UBA3, UBAC1, UBAP1, UBAP2L, UBB, UBC, UBE2C, UBE2E3, UBE2G2, UBE2I, UBE2O, UBE2Q1, UBE2S, UBE2V1, UBE3C, UBE4A, UBL4A, UBR4, UCHL1, UHRF1, UNC45A, UQCR10, UQCRB, UQCRC1, UQCRFS1, UQCRH, UQCRQ, URGCP-MRPS24, UROS, USO1, USP1, USP10, USP22, USP24, USP34, USP38, USP39, UTP3, UTP4, VAPB, VAT1, VCAN, VCL, VCP, VDAC2, VEZT, VIM, VIRMA, VKORC1, VMA21, VPS25, VPS39, VRK1, WASF2, WDR12, WDR26, WDR43, WDR6, WLS, WNK1, WSB1, WTAP, XAB2, XBP1, XPO5, XPO6, XRCC5, XRN2, YARS1, YBX1, YBX3, YDJC, YEATS4, YLPM1, YOD1, YRDC, YTHDF2, YWHAB, YWHAE, YWHAG, YWHAH, YWHAQ, YWHAZ, YY1, ZBED4, ZBED6, ZBTB11, ZBTB35, ZC3H11A, ZC3H13, ZC3H14, ZC4H2, ZCCHC17, ZDHHC9, ZFP36L2, ZFP91, ZIC2, ZKSCAN1, ZNF207, ZNF32, ZNF410, ZNF428, ZNF503, ZNF593, ZNF627, ZNF687, ZNF768, ZPR1, ZRANB2, ZWILCH
Column: 13059_2022_2676_MOESM2_ESM.xlsx-MazF_FTO_cDNA-ensembl_gene_id
Caption: We present JACUSA**2**  Additional file 2 Table S1 (XLSX). m6A target site predictions from MazF-FTO differential digestion assay

Genes (1539): AAAS, AAMP, AARS1, AASDHPPT, ABCA2, ABCA3, ABCB9, ABCD3, ABCF2, ACLY, ACP1, ACSL3, ACTB, ACTG1, ACTN4, ACTR1A, ACTR2, ADAMTS1, ADAR, ADISSP, ADK, ADNP, ADSL, ADSS2, AFDN, AGGF1, AGO2, AGRN, AHCY, AHSA1, AIMP1, AK2, AKAP17A, AKR1B1, AKR7A2, AKT1, AKT3, ALCAM, ALDH18A1, ALDH2, ALDOA, ALKBH2, ALKBH5, ALYREF, AMBRA1, AMD1, AMFR, AMMECR1, AMOT, ANAPC13, ANAPC7, ANKFY1, ANKRA2, ANKRD40, ANKZF1, ANP32A, ANP32B, ANP32E, ANXA5, AP1M1, AP2A2, AP2M1, AP3D1, APEH, APLP2, APMAP, APP, ARAF, ARCN1, ARF1, ARGLU1, ARHGAP11B, ARHGAP33, ARHGAP4, ARHGDIA, ARIH1, ARIH2, ARL6IP1, ARL6IP4, ARNT, ARPC2, ARPC3, ARRB2, ASB8, ASF1A, ASNSD1, ASXL1, ATF3, ATF4, ATIC, ATMIN, ATP1A1, ATP5F1A, ATP5F1B, ATP5F1C, ATP5MC2, ATP5MC3, ATP5ME, ATP5MG, ATP5PB, ATP5PD, ATP5PO, ATP6V0C, ATP6V0E1, ATP6V1E1, ATP6V1F, ATXN7L3B, AUP1, AVL9, AZIN1, B3GALT6, B4GALT3, B4GAT1, BACC1, BAP1, BAZ1B, BAZ2A, BCAS2, BCKDK, BCL2L1, BCL2L13, BCL7A, BCS1L, BDH2, BEX3, BHLHE40, BLOC1S4, BLTP2, BMI1, BNIP3L, BPGM, BRD2, BRD3, BRD9, BSG, BTF3, BTF3L4, BTN2A2, BYSL, BZW1, C11orf58, C12orf57, C14orf93, C18orf21, C1QBP, C5orf24, C6orf89, C8orf33, CABIN1, CAD, CALM2, CALM3, CALR, CAMK1, CAMK2D, CAMK2N1, CAMLG, CAND1, CANX, CAP1, CAPN2, CAPNS1, CAPZA1, CARS1, CBX1, CBY1, CCAR1, CCDC117, CCDC12, CCDC14, CCNG1, CCNI, CCNT2, CCT2, CCT3, CCT4, CCT5, CCT6A, CCT7, CD164, CD46, CD81, CD99, CD99L2, CDC23, CDC25A, CDC37, CDC42, CDC42EP1, CDC42EP4, CDC42SE1, CDC5L, CDCA5, CDCA7, CDK1, CDK13, CDK5, CDK5RAP1, CDK5RAP3, CDPF1, CDS2, CDV3, CDX2, CEBPZ, CENPB, CENPF, CENPV, CEP43, CERK, CERS2, CFAP20, CFL1, CHAF1A, CHCHD3, CHERP, CHKA, CHML, CHMP5, CHN1, CHP1, CHTF8, CHURC1, CHURC1-FNTB, CIAO1, CIAPIN1, CIRBP, CITED2, CKAP2, CKAP2L, CKB, CLASP1, CLIC1, CLNS1A, CLPTM1L, CLSTN1, CLTC, CMTM4, CMTM6, CMTR1, CNBP, CNIH4, CNN3, CNNM3, CNNM4, CNOT1, CNOT11, CNOT2, CNOT3, COASY, COG2, COG8, COLGALT1, COMMD3, COMMD3-BMI1, COMMD6, COPA, COPS3, COPS5, COPZ1, COQ4, CORO7, CORO7-PAM16, COX14, COX15, COX6B1, COX6C, COX7A2, COX7C, CPD, CPSF7, CPT2, CRABP2, CREBZF, CRK, CRKL, CRTC2, CSDE1, CSK, CSNK1A1, CSNK1D, CSNK1E, CST3, CSTB, CTBP1, CTDSP2, CTNNA1, CTNNAL1, CTPS1, CTTN, CUL1, CUL4B, CUTC, CWC15, CYB5R3, CYBA, CYC1, CYFIP1, CYFIP2, CYP51A1, DAXX, DAZAP1, DAZAP2, DCAF8, DCP1A, DCTD, DCTN1, DCTN2, DCTPP1, DCXR, DDB1, DDIT4, DDOST, DDX1, DDX11, DDX17, DDX19A, DDX21, DDX23, DDX24, DDX39B, DDX41, DDX46, DDX5, DDX50, DEGS1, DEK, DENND6A, DEPDC1, DERPC, DGKZ, DHCR24, DHCR7, DHFR, DHX15, DHX30, DHX40, DIAPH1, DICER1, DIPK1B, DKC1, DLD, DMWD, DNAAF5, DNAJA3, DNAJB1, DNAJC1, DNAJC10, DNAJC5, DNAJC7, DNASE2, DNMT1, DOCK7, DPF2, DPH3, DPY19L4, DR1, DSG2, DSP, DSTN, DYNC1H1, DYNC2H1, DYNLT1, E2F4, EBP, ECE1, ECH1, ECHS1, ECI2, ECPAS, EED, EEF1A1, EEF1G, EEF2, EEIG2, EFTUD2, EI24, EIF1, EIF2S2, EIF3A, EIF3B, EIF3D, EIF3E, EIF3G, EIF3H, EIF3L, EIF4A1, EIF4A2, EIF4B, EIF4EBP1, EIF4EBP2, EIF4G1, EIF4G2, EIF4H, EIF5A, ELOVL5, ELP2, EMC9, ENAH, ENO1, ENO2, ENTR1, ENTREP3, EOLA1, EPB41, EPN1, EPRS1, ERCC2, ERMP1, ESRP2, ESYT1, EXD2, EXO1, EXOC6, EXOSC6, FAHD2A, FAM120A, FAM162A, FAM168A, FAM169A, FAM171A1, FAM216A, FAM89A, FANCG, FAR1, FARSA, FASN, FAU, FBF1, FBL, FBXL14, FBXL19, FBXO22, FBXO28, FDPS, FEM1A, FEM1B, FEN1, FGD1, FHL1, FIGNL1, FJX1, FKBP10, FKBP1A, FKBP4, FKBP9, FLNA, FLOT2, FLYWCH1, FOXC1, FOXK1, FOXM1, FTH1, FTL, FUS, FXN, G3BP2, GABARAP, GABPA, GANAB, GAPDH, GART, GATAD1, GBA2, GDE1, GEMIN4, GEMIN6, GGA1, GGA2, GGA3, GGPS1, GGT1, GHITM, GJA1, GLA, GLCCI1, GLG1, GLMP, GLRX5, GLUL, GMNN, GNAI3, GNAS, GNB2, GOLGA8A, GOPC, GORASP2, GOT1, GOT2, GPATCH2, GPATCH3, GPI, GPR161, GPX1, GRN, GRPEL1, GSK3A, GSPT1, GSTM3, GSTP1, GTF2F1, GTF3C2, GTPBP1, GTPBP6, GUSB, GYS1, H1-0, H1-10, H2AX, H2AZ1, H3-3B, HACD3, HADH, HAUS5, HBS1L, HCFC1R1, HDAC1, HDAC2, HDAC6, HDAC8, HDGF, HDHD5, HDLBP, HECTD1, HEY1, HGS, HIBADH, HIBCH, HIC2, HILPDA, HINT1, HIRA, HK1, HLA-A, HLA-B, HLA-C, HLTF, HMG20B, HMGA1, HMGB2, HMGB3, HMGCL, HMGN2, HNRNPA0, HNRNPA1, HNRNPA2B1, HNRNPC, HNRNPD, HNRNPF, HNRNPK, HNRNPL, HNRNPU, HNRNPUL1, HOXA13, HOXA5, HOXB7, HOXB9, HOXD10, HOXD11, HOXD13, HP1BP3, HPRT1, HSD17B12, HSDL1, HSF2, HSP90AA1, HSP90AB1, HSP90B1, HSPA13, HSPA4, HSPA5, HSPB1, HSPD1, HSPE1, HSPE1-MOB4, HTATSF1, HYOU1, IARS1, IARS2, ICMT, ID2, ID4, IDH1, IDH3G, IFFO1, IFRD1, IFRD2, IFT172, IFT57, IGF2R, ILF2, ILF3, IMMT, IMP3, IMPDH1, IMPDH2, INSIG1, INTS7, INTS8, IP6K1, IP6K2, IPO5, IPO7, IPO8, IQGAP1, IQGAP3, IREB2, IRF2BP2, IRS4, ISOC1, IST1, ISYNA1, ITPK1, JMJD4, JPT1, JPT2, JTB, JUN, JUP, KAT8, KCTD10, KDELR1, KDELR2, KDM5C, KHNYN, KIF1C, KIF22, KIF5C, KLF10, KLHL18, KLHL22, KLHL42, KLHL8, KLHL9, KMT5A, KPNA2, KXD1, LAMTOR4, LAMTOR5, LAP3, LAPTM4A, LAPTM4B, LARP1, LARS2, LCOR, LDB1, LDHA, LDHB, LENG8, LETMD1, LGALS3BP, LIG1, LIG3, LMAN1, LONP1, LRBA, LRP5, LRRC1, LRRC41, LSM10, LSM14A, LTA4H, LUC7L3, LYAR, LYN, LYSMD1, LZTFL1, MACROH2A1, MAD2L1, MAD2L1BP, MAD2L2, MAGED1, MAGED2, MAGT1, MAML1, MAN2A2, MANBAL, MANEAL, MAP2K2, MAPK1, MAPK1IP1L, MARCHF6, MARCKSL1, MASTL, MATR3, MAZ, MBTPS1, MCL1, MCM2, MCM3, MCM3AP, MCM6, MCM7, MCMBP, MCRS1, MDH1, MDH2, MED11, MED12, MED28, MED6, MED9, MESD, METTL22, METTL25B, METTL26, METTL9, MGA, MGAT2, MGAT5, MGME1, MID1, MIF, MKI67, MKRN2, MLEC, MLF1, MLLT1, MOGS, MORF4L2, MOV10, MRFAP1, MRFAP1L1, MRI1, MRM2, MRPL10, MRPL16, MRPL17, MRPL21, MRPL3, MRPL37, MRPL44, MRPL46, MRPL47, MRPL51, MRPL54, MRPL55, MRPS12, MRPS2, MRPS24, MRPS34, MRPS9, MSANTD3-TMEFF1, MSH5, MSH6, MSN, MT-CO1, MT-CO2, MT-CO3, MT-CYB, MT-ND1, MT-ND2, MT-ND4, MTA1, MTA2, MTDH, MTFP1, MTHFD1, MTHFD1L, MTHFD2, MTIF2, MTIF3, MTR, MTX2, MXRA7, MYBL2, MYC, MYH10, MYL6, N4BP2L2, NAA10, NACA, NADK2, NAP1L1, NASP, NAXE, NBR1, NCAPD3, NCAPG, NCAPH, NDRG1, NDUFA2, NDUFA5, NDUFA8, NDUFAF1, NDUFB10, NDUFB11, NDUFB8, NDUFC1, NDUFC2, NDUFC2-KCTD14, NDUFS6, NDUFS8, NDUFV1, NEFL, NEK9, NEMP1, NFE2L1, NGEF, NHP2, NICN1, NIF3L1, NIPAL3, NIPSNAP1, NKTR, NLRX1, NME1, NME1-NME2, NME2, NME3, NME4, NMT1, NNT, NOAZFP, NOB1, NOC3L, NOL11, NOLC1, NOM1, NONO, NOP10, NOP16, NOP56, NOTCH2, NPM1, NR1D2, NR2F6, NRARP, NRBP1, NRN1, NSD1, NSD2, NSF, NSUN5, NT5C3B, NT5DC2, NTMT1, NUCB1, NUCKS1, NUCLEOLIN, NUDCD3, NUDT21, NUF2, NUMA1, NUMBL, NUP153, NUP160, NUP205, NUP50, NXN, OAZ1, ODC1, ODF2L, OGA, OGDH, OGT, ORC3, OS9, OST4, OSTC, OTUD5, OXSR1, PA2G4, PABIR2, PABPC1, PABPC4, PABPN1, PAICS, PAK4, PANK3, PAQR4, PARP1, PARP6, PAWR, PBK, PCBP1, PCED1A, PCGF3, PCNA, PCNP, PCNX1, PCYOX1, PDAP1, PDCD2, PDCD5, PDF, PDHA1, PDIA3, PDIA4, PDIA6, PDXP, PEBP1, PEDS1-UBE2V1, PEF1, PELP1, PERP, PFKFB3, PFKL, PGBD1, PGD, PGK1, PGM1, PGRMC1, PHB1, PHB2, PHC2, PHF20, PHF5A, PHGDH, PHKG2, PIGQ, PIGY, PIK3R2, PJA1, PKD1, PKM, PKN2, PLAT, PLEKHH3, PLEKHJ1, PLIN2, PLK4, PLOD3, PLS3, PLXNB2, PMF1, PMF1-BGLAP, PMPCA, PNISR, PNN, PNRC1, PNRC2, POC1B, POLD2, POLDIP2, POLDIP3, POLG, POLR1B, POLR2E, POLR3E, POLR3K, POMP, POP7, POU4F1, PPA1, PPIA, PPIB, PPID, PPIF, PPIL2, PPM1G, PPP1CB, PPP1CC, PPP1R42, PPP1R8, PPP1R9B, PPP2CA, PPP2R1A, PPP2R2D, PPP2R5C, PPP6R3, PPTC7, PPWD1, PRCC, PRDX1, PRDX3, PRDX5, PRDX6, PRELID1, PRELID3B, PREPL, PRKAA2, PRKAR1A, PRKAR2A, PRKCI, PRKCSH, PRKDC, PRMT1, PRMT5, PRORP, PRPF40A, PRPF6, PRPF8, PRPS2, PRPSAP1, PRPSAP2, PRR14, PRRC2A, PRRC2C, PSMB1, PSMB6, PSMC4, PSMD1, PSMD12, PSMD13, PSMD4, PSME1, PSME3, PSME3IP1, PSMG3, PTCD3, PTCH1, PTDSS1, PTGES3, PTMA, PTOV1, PTPMT1, PTPN1, PTPN11, PTPN9, PTPRF, PTTG1IP, PUM1, PUSL1, PXN, PYGL, PYURF, QKI, QRICH1, QTRT1, QTRT2, RAB1B, RAB40C, RAB8A, RABEP1, RABGGTB, RACGAP1, RACK1, RAD18, RAD23A, RAI14, RAN, RANBP1, RAVER1, RAVER2, RBBP6, RBBP7, RBM10, RBM12, RBM14-RBM4, RBM15B, RBM22, RBM3, RBM33, RBM39, RBM4, RBM5, RBM8A, RBMX, RBMX2, RC3H2, RCC1, RCC2, RCN1, RDH10, REEP1, REPIN1, RETREG2, REXO1, RFC3, RFC4, RGP1, RGS2, RHOA, RHOB, RHOC, RIC8A, RIPK2, RMND5A, RNF122, RNF138, RNF187, RNF40, RNH1, RNPEP, RNPS1, RPA1, RPAP3, RPF1, RPL10, RPL10A, RPL11, RPL12, RPL13, RPL13A, RPL14, RPL15, RPL17, RPL17-C18orf32, RPL18, RPL19, RPL23, RPL23A, RPL24, RPL27, RPL27A, RPL28, RPL29, RPL3, RPL30, RPL31, RPL32, RPL34, RPL35, RPL35A, RPL36, RPL37, RPL37A, RPL38, RPL4, RPL41, RPL5, RPL6, RPL7, RPL7A, RPL7L1, RPL8, RPL9, RPLP0, RPLP1, RPLP2, RPN1, RPN2, RPS10, RPS10-NUDT3, RPS11, RPS12, RPS13, RPS14, RPS15, RPS15A, RPS16, RPS17, RPS18, RPS19, RPS2, RPS20, RPS21, RPS23, RPS27A, RPS29, RPS3, RPS3A, RPS4X, RPS5, RPS6, RPS7, RPS8, RPS9, RPSA, RPUSD4, RRAGA, RRP1B, RRP7A, RSL24D1, RSRC2, RTL8A, RTL8C, RTN3, RTN4, RUFY1, RUVBL1, SAE1, SAMM50, SAP130, SARAF, SARNP, SBNO1, SC5D, SCAF8, SCAMP3, SCD, SCML1, SCO1, SCYL1, SDF4, SDHA, SDHC, SEC14L1, SEC24B, SEC61A1, SELENOK, SELENOT, SEM1, SENP6, SEPHS2, SEPTIN8, SERBP1, SERGEF, SERPINB6, SERPINF1, SESN2, SESTD1, SET, SETD2, SETD3, SETD5, SETD7, SETDB1, SETX, SF3A1, SF3B1, SF3B2, SF3B3, SF3B4, SFPQ, SHMT1, SHMT2, SHPK, SHPRH, SIK2, SIM2, SLC16A1, SLC1A5, SLC20A1, SLC22A23, SLC25A11, SLC25A3, SLC25A4, SLC25A5, SLC25A6, SLC29A1, SLC33A1, SLC35A2, SLC35A4, SLC35E2B, SLC37A3, SLC38A2, SLC3A2, SLC4A2, SLC6A15, SLC71A2, SLC75A1, SLC7A5, SLIT2, SLK, SMARCB1, SMARCC1, SMG1, SMG5, SMIM12, SMIM30, SMUG1, SND1, SNRNP200, SNRNP25, SNRNP70, SNRPA1, SNRPD1, SNRPD2, SNRPD3, SNRPE, SNRPF, SNU13, SNX12, SNX2, SNX6, SOD1, SON, SOX4, SPAG5, SPAG9, SPDL1, SPEN, SPOP, SPOUT1, SPPL2B, SPPL3, SPTAN1, SPTSSA, SQLE, SREBF1, SREBF2, SRI, SRP9, SRPK1, SRRM2, SRRT, SRSF1, SRSF11, SRSF2, SRSF3, SRSF4, SRSF5, SRSF7, SRSF9, SRXN1, SS18L2, SSR2, SSR3, SSRP1, SSU72, ST13, STARD7, STAU1, STC2, STK11, STK25, STMN1, STMP1, STN1, STRIP1, STT3A, SUB1, SUCLG1, SUGP2, SUMF2, SUMO1, SUN1, SUPT16H, SUPT5H, SUV39H2, SZRD1, TACC3, TAF10, TAF15, TAF1C, TAF1D, TAF5L, TAF7, TAGLN2, TALDO1, TARDBP, TARS1, TARS2, TATDN2, TATDN3, TBC1D10B, TBC1D14, TBC1D9B, TBCD, TBL2, TBPL1, TCEA1, TCEAL8, TCF19, TCF7L2, TCP1, TDG, TENT4A, TERF1, TEX261, TFAM, TFDP1, TFDP2, TGIF2, TGOLN2, THUMPD2, THUMPD3, TIAL1, TIMCC, TIMM50, TIMM8B, TIMMDC1, TIPRL, TJAP1, TK1, TLE4, TLK1, TLK2, TLN1, TM2D3, TM9SF1, TM9SF3, TM9SF4, TMED10, TMED2, TMED4, TMEFF1, TMEM101, TMEM129, TMEM14C, TMEM177, TMEM183A, TMEM214, TMEM219, TMEM237, TMEM33, TMEM50A, TMEM9, TMSB10, TMX4, TNFRSF10B, TNPO3, TOMM20, TOMM6, TOMM7, TONSL, TOP2A, TOR3A, TP53BP2, TPI1, TPM4, TPT1, TRA2B, TRAF4, TRAP1, TRAPPC1, TRIAP1, TRIM24, TRIM27, TRIM28, TRIP6, TRIR, TRMT10C, TRMT112, TROAP, TRPC4AP, TSC22D1, TSC22D3, TSFM, TSPYL1, TSPYL4, TTC38, TTK, TUBA1B, TUBA1C, TUBB, TUBB4B, TUBGCP2, TUFM, TUG1, TUSC3, TXN2, TXNDC12, TXNDC5, U2AF2, U2SURP, UAP1, UBA1, UBA3, UBAC1, UBAP1, UBAP2L, UBB, UBC, UBE2C, UBE2E3, UBE2G2, UBE2I, UBE2O, UBE2Q1, UBE2S, UBE2V1, UBE3C, UBE4A, UBL4A, UBR4, UCHL1, UHRF1, UNC45A, UQCR10, UQCRB, UQCRC1, UQCRFS1, UQCRH, UQCRQ, URGCP-MRPS24, UROS, USO1, USP1, USP10, USP22, USP24, USP34, USP38, USP39, UTP3, UTP4, VAPB, VAT1, VCAN, VCL, VCP, VDAC2, VEZT, VIM, VIRMA, VKORC1, VMA21, VPS25, VPS39, VRK1, WASF2, WDR12, WDR26, WDR43, WDR6, WLS, WNK1, WSB1, WTAP, XAB2, XBP1, XPO5, XPO6, XRCC5, XRN2, YARS1, YBX1, YBX3, YDJC, YEATS4, YLPM1, YOD1, YRDC, YTHDF2, YWHAB, YWHAE, YWHAG, YWHAH, YWHAQ, YWHAZ, YY1, ZBED4, ZBED6, ZBTB11, ZBTB35, ZC3H11A, ZC3H13, ZC3H14, ZC4H2, ZCCHC17, ZDHHC9, ZFP36L2, ZFP91, ZIC2, ZKSCAN1, ZNF207, ZNF32, ZNF410, ZNF428, ZNF503, ZNF593, ZNF627, ZNF687, ZNF768, ZPR1, ZRANB2, ZWILCH
Column: 13059_2022_2676_MOESM2_ESM.xlsx-MazF_FTO_cDNA-hgnc_symbol
Caption: We present JACUSA**2**  Additional file 2 Table S1 (XLSX). m6A target site predictions from MazF-FTO differential digestion assay

Paper: PMC9109409
